Paper: PMC8038968
Source: Rummagene, which extracts columns of genes from supplementary tables. Genes are given as human symbols even where the study used another organism, and not in the table's order.

Column: NIHMS1667202-supplement-1.xlsx-S15-Supplementary_Table_15_Annotation_of_HPO_phenotypes_and_their_parallel_human-chimpanzee_divergent_traits
Caption: similar to the mean of its two parents (Fig. 1b,c, Extended Data Fig. 1c, **Supplementary Tables 1**)
Genes (1952): A2ML1, AAAS, AARS1, ABAT, ABCA12, ABCA5, ABCB7, ABCC6, ABCC8, ABCC9, ABCD4, ABHD12, ABHD5, ACADS, ACADSB, ACAN, ACD, ACE, ACO2, ACOX1, ACP4, ACP5, ACSL4, ACTA1, ACTA2, ACTB, ACTG1, ACTG2, ACVR1, ACY1, ADA, ADAMTS10, ADAMTS2, ADAMTS3, ADAMTSL2, ADAMTSL4, ADAR, ADAT3, ADCY10, ADD3, ADGRG1, ADGRG6, ADGRV1, ADK, ADNP, ADSL, AFF2, AFF4, AFG2A, AGA, AGGF1, AGL, AGPAT2, AGPS, AGRN, AGT, AGTR1, AGXT, AHDC1, AHI1, AHSG, AIFM1, AIMP1, AIP, AIRE, AK9, AKR1D1, AKT1, AKT3, ALB, ALDH18A1, ALDH3A2, ALDH6A1, ALDOA, ALG1, ALG11, ALG12, ALG13, ALG14, ALG2, ALG3, ALG9, ALMS1, ALOX12B, ALOXE3, ALPL, ALS2, ALX1, ALX3, ALX4, AMBN, AMELX, AMER1, AMMECR1, AMPD2, ANK1, ANKH, ANKLE2, ANKRD11, ANO10, ANO5, ANOS1, ANTXR1, ANTXR2, AP1S1, AP1S2, AP2S1, AP3B1, AP3B2, AP3D1, AP4B1, AP4E1, AP4M1, AP4S1, AP5Z1, APC, APC2, APTX, AR, ARCN1, ARFGEF2, ARHGAP31, ARID1A, ARID1B, ARID2, ARL13B, ARL6, ARMC5, ARMC9, ARNT2, ARSB, ARSL, ARVCF, ARX, ASAH1, ASNS, ASPA, ASPH, ASPM, ASPNAT, ASXL1, ASXL2, ATAD3A, ATCAY, ATIC, ATL1, ATL3, ATP13A2, ATP1A3, ATP5F1A, ATP6V0A2, ATP6V1A, ATP6V1B2, ATP6V1E1, ATP7A, ATP7B, ATPAF2, ATR, ATRIP, ATRX, AUH, AUTS2, AVP, AXIN2, B2M, B3GALNT2, B3GALT6, B3GAT3, B3GLCT, B4GALNT1, B4GALT1, B4GALT7, B4GAT1, B9D1, B9D2, BAG3, BANF1, BAZ1B, BBIP1, BBS1, BBS10, BBS12, BBS2, BBS4, BBS5, BBS7, BBS9, BCAP31, BCL11A, BCL11B, BCOR, BCR, BDNF, BGN, BHLHA9, BICD2, BIN1, BLM, BLNK, BMP1, BMP15, BMP2, BMP4, BMPER, BMPR1B, BPNT2, BRAF, BRAT1, BRCA1, BRCA2, BRF1, BRIP1, BRPF1, BRWD3, BSCL2, BTK, BUB1, BUB1B, BUB3, C1R, C1S, C2CD3, CA2, CACNA1C, CACNA1G, CAD, CAMKMT, CAMTA1, CANT1, CAPN1, CARS2, CASK, CASR, CAV1, CAV3, CAVIN1, CBL, CBS, CC2D2A, CCBE1, CCDC141, CCDC174, CCDC22, CCDC8, CCDC88A, CCDC88C, CCM2, CCN2, CCN6, CCND1, CCND2, CCNQ, CCR6, CD19, CD79A, CD79B, CD81, CD96, CDC42, CDC45, CDC6, CDC73, CDCA7, CDH1, CDH11, CDH23, CDH3, CDK10, CDK13, CDK5, CDK5RAP2, CDK6, CDKL5, CDKN1C, CDON, CDT1, CENPE, CEP104, CEP120, CEP135, CEP152, CEP290, CEP41, CEP55, CEP57, CEP63, CERT1, CFAP410, CFC1, CFL2, CHAMP1, CHAT, CHCHD10, CHD4, CHD7, CHEK2, CHKB, CHMP1A, CHN1, CHRM3, CHRNA1, CHRNA7, CHRNB1, CHRND, CHRNE, CHRNG, CHST14, CHST3, CHSY1, CHUK, CILK1, CIT, CITED2, CKAP2L, CLCF1, CLCN4, CLCN5, CLCN7, CLDN1, CLIC2, CLIP2, CLP1, CLPB, CLPP, CNNM2, CNTN1, CNTNAP1, COASY, COG1, COG2, COG4, COG6, COL10A1, COL11A1, COL11A2, COL12A1, COL13A1, COL17A1, COL18A1, COL1A1, COL1A2, COL25A1, COL27A1, COL2A1, COL3A1, COL4A1, COL5A1, COL5A2, COL6A1, COL6A2, COL6A3, COL7A1, COL9A1, COL9A2, COL9A3, COLEC10, COLEC11, COLQ, COMP, COMT, COPB2, COQ2, COQ4, COQ8A, COQ9, COX15, COX4I2, COX6A1, COX7B, CPAP, CPLANE1, CPLX1, CPT2, CR2, CREBBP, CRIPT, CRKL, CRLF1, CRPPA, CRTAP, CSF3R, CSNK2A1, CSPP1, CTBP1, CTC1, CTCF, CTDP1, CTNNB1, CTNND1, CTNND2, CTNS, CTSC, CTSD, CTSK, CUL4B, CUL7, CWC27, CYB5A, CYB5R3, CYP11A1, CYP11B1, CYP17A1, CYP19A1, CYP26B1, CYP26C1, CYP27A1, CYP27B1, CYP2R1, CYP7B1, D2HGDH, DACT1, DAG1, DBH, DCAF17, DCAF8, DCC, DCHS1, DCLRE1C, DCPS, DDB2, DDHD1, DDHD2, DDOST, DDR2, DDRGK1, DDX11, DDX3X, DDX59, DEAF1, DGCR2, DGCR6, DGCR8, DGUOK, DHCR24, DHCR7, DHFR, DHH, DHODH, DHTKD1, DIAPH1, DIS3L2, DKC1, DKK1, DLAT, DLD, DLEC1, DLG3, DLL3, DLL4, DLX3, DLX4, DLX5, DMD, DMP1, DMRT3, DNA2, DNAJB2, DNAJC12, DNAJC21, DNAJC6, DNM1L, DNM2, DNMT3A, DNMT3B, DOCK6, DOCK7, DOK7, DOLK, DONSON, DPAGT1, DPH1, DPM1, DPM2, DPM3, DPP6, DPYD, DPYS, DSE, DSP, DST, DSTYK, DUOX2, DUOXA2, DUSP6, DUX4, DVL1, DVL3, DYM, DYNC1H1, DYNC2H1, DYNC2I1, DYNC2I2, DYNC2LI1, DYNLT2B, DYRK1A, DZIP1L, EBF3, EBP, ECE1, ECEL1, ECM1, EDA, EDA2R, EDAR, EDARADD, EDC3, EDN1, EDN3, EDNRA, EDNRB, EED, EEF1A2, EFEMP2, EFL1, EFNB1, EFTUD2, EGF, EGR2, EHHADH, EHMT1, EIF2AK3, EIF2B1, EIF2B2, EIF2B3, EIF2B4, EIF2B5, EIF2S3, EIF4A3, ELAC2, ELMO2, ELN, ELOVL4, ELP1, EMC1, EMD, EMG1, EML1, ENAM, ENPP1, ENTPD1, EOGT, EP300, EPG5, ERBB3, ERCC1, ERCC2, ERCC3, ERCC4, ERCC5, ERCC6, ERCC6L2, ERCC8, ERF, ERLIN1, ERLIN2, ERMARD, ESCO2, ESR1, ESS2, ETFA, ETFB, ETFDH, EVC, EVC2, EXOSC3, EXT1, EXT2, EXTL3, EYA1, EZH2, FA2H, FAM111A, FAM111B, FAM20A, FAM20C, FANCA, FANCB, FANCC, FANCD2, FANCE, FANCF, FANCG, FANCI, FANCL, FANCM, FAR1, FARS2, FAT4, FBLN5, FBN1, FBN2, FBXL4, FBXO31, FBXO38, FERMT1, FEZF1, FGD1, FGD4, FGF10, FGF12, FGF14, FGF17, FGF20, FGF23, FGF3, FGF8, FGF9, FGFR1, FGFR2, FGFR3, FGFRL1, FH, FHL1, FIBP, FIG4, FKBP10, FKBP14, FKRP, FKTN, FLAD1, FLCN, FLI1, FLII, FLNA, FLNB, FLRT3, FLVCR1, FLVCR2, FMR1, FN1, FOS, FOXC1, FOXE1, FOXE3, FOXG1, FOXL2, FOXP1, FOXRED1, FRAS1, FREM1, FREM2, FRG1, FRMD4A, FSHB, FSHR, FTO, FTSJ1, FUCA1, FUZ, FXN, FZD2, G6PC1, G6PC3, GABBR2, GABRD, GAD1, GALNS, GALNT3, GALT, GAN, GATA1, GATA2, GATA4, GATA5, GATA6, GATAD2B, GBA1, GBA2, GCDH, GCH1, GCK, GCM2, GDAP1, GDF1, GDF3, GDF5, GDF6, GDNF, GFAP, GFM1, GFPT1, GGCX, GH1, GHR, GHRHR, GHSR, GJA1, GJA5, GJA8, GJB1, GJB2, GJB3, GJB4, GJB6, GJC2, GK, GLA, GLB1, GLDN, GLE1, GLI1, GLI2, GLI3, GLIS3, GLUL, GLYCTK, GMNN, GMPPA, GMPPB, GNA11, GNAI3, GNAQ, GNAS, GNB4, GNE, GNPAT, GNPTAB, GNPTG, GNRH1, GNRHR, GNS, GORAB, GOSR2, GP1BB, GPC3, GPC4, GPC6, GPR101, GPR35, GPR68, GPT2, GPX4, GREB1L, GRHL2, GRIA3, GRIN2D, GRIP1, GRM1, GSC, GTF2E2, GTF2I, GTF2IRD1, GUSB, H1-4, HACD1, HACE1, HAMP, HARS1, HBA1, HBA2, HBB, HCCS, HCFC1, HDAC4, HDAC6, HDAC8, HECW2, HELLS, HEPACAM, HERC1, HERC2, HES7, HESX1, HEXB, HFE, HGD, HGSNAT, HHAT, HIC1, HIRA, HIVEP2, HJV, HK1, HLA-DRB1, HMGA2, HMGB3, HNF1B, HNF4A, HNMT, HNRNPA1, HNRNPA2B1, HNRNPH2, HNRNPK, HNRNPU, HOXA11, HOXA13, HOXA2, HOXB1, HOXD10, HOXD13, HPGD, HRAS, HS6ST1, HSD11B1, HSD17B4, HSD3B2, HSD3B7, HSPA9, HSPB1, HSPB8, HSPD1, HSPG2, HTRA2, HTT, HUWE1, HYAL1, HYCC1, HYLS1, IARS1, IARS2, IBA57, ICOS, IDH1, IDH2, IDS, IDUA, IER3IP1, IFIH1, IFITM5, IFRD1, IFT122, IFT140, IFT172, IFT27, IFT43, IFT52, IFT54, IFT74, IFT80, IFT81, IGBP1, IGF1, IGF1R, IGF2, IGFALS, IGHMBP2, IGLL1, IHH, IKBKG, IL11RA, IL12A, IL12RB1, IL17RD, IL1RAPL1, IL2RG, IL7R, INF2, INPP5E, INPP5K, INPPL1, INS, INSR, INTU, IQSEC2, IRF5, IRF6, IRX5, ITCH, ITGA3, ITGA6, ITGA7, ITGA8, ITGB4, ITGB6, ITPA, ITPR1, IYD, JAG1, JAM3, JMJD1C, JPH1, KANSL1, KARS1, KAT6A, KAT6B, KATNB1, KATNIP, KCNA1, KCNAB2, KCNE5, KCNH1, KCNJ1, KCNJ11, KCNJ2, KCNJ6, KCNJ8, KCNK9, KCNQ1, KCNQ2, KCNQ3, KCNT1, KCTD1, KCTD7, KDF1, KDM1A, KDM5C, KDM6A, KDSR, KIAA0319L, KIAA0586, KIAA0753, KIDINS220, KIF11, KIF14, KIF1A, KIF1B, KIF1C, KIF22, KIF2A, KIF5A, KIF5C, KIF7, KIFBP, KISS1, KISS1R, KIT, KL, KLC2, KLF13, KLHL40, KLHL41, KLHL7, KLLN, KMT2A, KMT2B, KMT2D, KNL1, KPTN, KRAS, KREMEN1, KRIT1, KRT14, KY, L1CAM, L2HGDH, LAGE3, LAMA2, LAMA3, LAMB1, LAMB2, LAMB3, LAMC2, LAMP2, LARGE1, LARP7, LARS1, LAS1L, LBR, LEMD3, LEP, LEPR, LETM1, LFNG, LGI4, LHCGR, LHX1, LHX3, LHX4, LIAS, LIFR, LIG4, LIMK1, LINS1, LITAF, LMBR1, LMBRD1, LMNA, LMNB2, LMOD3, LMX1B, LONP1, LOX, LPIN2, LRP2, LRP4, LRP5, LRP6, LRPPRC, LRRC8A, LRSAM1, LTBP2, LTBP3, LTBP4, LTC4S, LZTFL1, LZTR1, MAB21L2, MAD2L2, MAF, MAFB, MAGEL2, MALT1, MAN1B1, MAN2B1, MAP2K1, MAP2K2, MAP3K1, MAP3K20, MAP3K7, MAPK1, MAPK10, MAPRE2, MAPT, MARS2, MASP1, MATN3, MBD5, MBOAT7, MBTPS2, MC2R, MCM4, MCM9, MCOLN1, MCPH1, MCTP2, MECOM, MECP2, MED12, MED13L, MED17, MED25, MEF2C, MEGF10, MEGF8, MEIS2, MEN1, MEOX1, MESP2, METTL23, MFAP5, MFF, MFN2, MFSD2A, MGAT2, MGME1, MGP, MICU1, MID1, MID2, MIPEP, MITF, MKKS, MKRN3, MKS1, MLC1, MLXIPL, MMACHC, MME, MMEL1, MMP1, MMP13, MMP14, MMP2, MMP20, MMP9, MNX1, MOCS1, MOCS2, MOGS, MORC2, MPC1, MPDU1, MPDZ, MPL, MPLKIP, MPZ, MRE11, MRPS16, MRPS22, MS4A1, MSMO1, MST1, MSX1, MSX2, MT-ATP8, MT-CO1, MT-CO2, MT-CO3, MT-ND1, MT-ND4, MT-ND5, MT-ND6, MTAP, MTFMT, MTHFR, MTM1, MTMR2, MTOR, MUSK, MVK, MYBPC1, MYCN, MYH11, MYH2, MYH3, MYH7, MYH8, MYL2, MYLK, MYMK, MYO18B, MYO7A, MYO9A, MYOD1, MYOT, MYPN, NAA10, NACC1, NADK2, NAGA, NAGLU, NALCN, NANS, NARS2, NBAS, NBN, NDE1, NDN, NDP, NDUFA1, NDUFA11, NDUFAF1, NDUFAF2, NDUFAF3, NDUFAF4, NDUFAF5, NDUFB11, NDUFB3, NDUFB9, NDUFS1, NDUFS2, NDUFS3, NDUFS4, NDUFS6, NDUFV1, NDUFV2, NEB, NECTIN1, NECTIN4, NEDD4L, NEFH, NEFL, NEK1, NEK8, NEK9, NELFA, NEU1, NEXMIF, NF1, NFIA, NFIX, NFKB1, NFKB2, NFKBIA, NGLY1, NHEJ1, NHERF1, NHP2, NHS, NIN, NIPA1, NIPBL, NKX2-1, NKX2-5, NKX2-6, NKX3-2, NLRC4, NLRP1, NLRP3, NOG, NONO, NOP10, NOTCH1, NOTCH2, NOTCH3, NPAP1, NPHP1, NPHP3, NPHS1, NPR2, NR0B1, NR2F1, NR5A1, NRAS, NRTN, NRXN1, NSD1, NSD2, NSDHL, NSMCE2, NSMCE3, NSMF, NSUN2, NTNG1, NUBPL, NUP107, NUS1, NXN, OBSL1, OCLN, OCRL, ODAPH, OFD1, OPA3, OPHN1, ORAI1, ORC1, ORC4, ORC6, OSGEP, OTUD6B, OTX2, P3H1, P4HB, PACS1, PAFAH1B1, PAH, PAK3, PALB2, PAM16, PAPSS2, PARN, PAX1, PAX2, PAX3, PAX6, PAX8, PAX9, PCCA, PCCB, PCDH12, PCLO, PCNA, PCNT, PCSK1, PCYT1A, PDCD10, PDE11A, PDE3A, PDE4D, PDE6D, PDE8B, PDGFB, PDGFRA, PDGFRB, PDHA1, PDHX, PDK3, PDSS1, PDX1, PDZD7, PEPD, PEX1, PEX10, PEX11B, PEX12, PEX13, PEX14, PEX16, PEX19, PEX2, PEX26, PEX3, PEX5, PEX6, PEX7, PGAP1, PGAP2, PGAP3, PGM1, PGM3, PHC1, PHEX, PHF21A, PHF6, PHF8, PHGDH, PHYH, PI4KA, PIBF1, PIEZO1, PIEZO2, PIGA, PIGL, PIGN, PIGO, PIGT, PIGV, PIGY, PIK3CA, PIK3R1, PIK3R2, PITX1, PITX2, PKD2, PKHD1, PLA2G6, PLAGL1, PLCB4, PLEC, PLEKHG2, PLEKHG5, PLEKHM1, PLG, PLK4, PLOD1, PLOD2, PLOD3, PLP1, PLPBP, PLS3, PLXND1, PMM2, PMP22, PMPCA, PNKP, PNPLA6, PNPO, POC1A, PODXL, POF1B, POGZ, POLD1, POLE, POLG, POLG2, POLR1A, POLR1C, POLR1D, POLR3A, POLR3B, POMC, POMGNT1, POMGNT2, POMK, POMT1, POMT2, POP1, POR, PORCN, POU1F1, POU2AF1, PPARG, PPIB, PPM1B, PPM1D, PPP1CB, PPP1R15B, PPP2R1A, PPP2R5D, PPT1, PQBP1, PRDM16, PRDM5, PRDX1, PREPL, PRG4, PRKACA, PRKAR1A, PRKCD, PRKD1, PRKDC, PRKG1, PRLR, PRMT7, PROK2, PROKR2, PROP1, PRPS1, PRRT2, PRRX1, PRX, PSAP, PSAT1, PSMB8, PSMC3IP, PSPH, PTCH1, PTCH2, PTDSS1, PTEN, PTF1A, PTH1R, PTHLH, PTPN11, PTPN14, PTRH2, PTS, PUF60, PURA, PUS1, PUS3, PYCR1, PYCR2, PYROXD1, QDPR, RAB18, RAB23, RAB33B, RAB39B, RAB3GAP1, RAB3GAP2, RAB40AL, RAB7A, RAC1, RAD21, RAD50, RAD51, RAD51C, RAF1, RAG1, RAG2, RAI1, RAP1A, RAP1B, RAPSN, RARB, RARS1, RARS2, RASA1, RASA2, RAX2, RB1, RBBP8, RBCK1, RBM10, RBM28, RBM8A, RBMX, RBPJ, RDH11, RECQL4, REEP1, REEP2, RELN, REN, RERE, RET, RETREG1, REV3L, RFC2, RFT1, RFWD3, RHBDF2, RIN2, RIPK4, RIPPLY2, RIT1, RLIM, RNASEH2A, RNASEH2B, RNASEH2C, RNASET2, RNF113A, RNF125, RNF135, RNF168, RNF216, RNF6, ROBO3, ROGDI, ROR2, RPGRIP1, RPGRIP1L, RPL10, RPL11, RPL26, RPL35A, RPL5, RPS19, RPS23, RPS26, RPS28, RPS6KA3, RPS7, RRAS, RREB1, RRM2B, RSPO1, RSPRY1, RTEL1, RTN2, RTTN, RUNX2, RXYLT1, RYR1, SACK1H, SACS, SALL1, SALL4, SAMD9, SAMD9L, SAMHD1, SASS6, SATB2, SBDS, SBF1, SBF2, SC5D, SCARB2, SCARF2, SCN1A, SCN2A, SCN4A, SCN8A, SCN9A, SDCCAG8, SDHB, SDHC, SDHD, SEC23A, SEC23B, SEC24C, SEC24D, SECISBP2, SELENON, SEMA3A, SEMA3C, SEMA3D, SEMA3E, SEMA5A, SEPSECS, SERAC1, SERPINF1, SERPINH1, SETBP1, SETD2, SETD5, SETX, SF3B4, SFRP4, SGCA, SGCG, SGSH, SH2B1, SH3BP2, SH3PXD2B, SH3TC2, SHANK3, SHH, SHOC2, SHOX, SHPK, SHROOM4, SIGMAR1, SIL1, SIM1, SIN3A, SIX1, SIX3, SIX5, SIX6, SKI, SKIC2, SKIC3, SLC12A1, SLC12A5, SLC12A6, SLC13A5, SLC16A2, SLC17A5, SLC18A2, SLC18A3, SLC1A2, SLC1A4, SLC20A2, SLC25A1, SLC25A19, SLC25A20, SLC25A22, SLC25A24, SLC25A4, SLC25A46, SLC26A2, SLC26A4, SLC29A3, SLC2A1, SLC2A10, SLC2A2, SLC30A10, SLC33A1, SLC34A1, SLC34A3, SLC35A2, SLC35A3, SLC35C1, SLC35D1, SLC37A4, SLC39A13, SLC39A14, SLC39A8, SLC3A1, SLC45A1, SLC4A1, SLC52A2, SLC52A3, SLC5A5, SLC5A7, SLC6A1, SLC6A17, SLC6A8, SLC6A9, SLC7A7, SLC9A6, SLCO2A1, SLURP1, SLX4, SMAD3, SMAD4, SMARCA2, SMARCA4, SMARCAD1, SMARCAL1, SMARCB1, SMARCE1, SMC1A, SMC3, SMCHD1, SMG9, SMO, SMOC1, SMOC2, SMPD1, SMS, SNAI2, SNAP25, SNAP29, SNIP1, SNRPB, SNRPN, SNX10, SNX14, SON, SOS1, SOS2, SOST, SOX10, SOX11, SOX18, SOX2, SOX3, SOX5, SOX9, SP110, SP7, SPARC, SPART, SPAST, SPECC1L, SPEG, SPG11, SPG7, SPIB, SPIDR, SPINT2, SPR, SPRED1, SPRTN, SPRY4, SPTAN1, SPTLC1, SQSTM1, SRC, SRCAP, SRD5A3, SRP54, SRY, SSR4, ST3GAL5, STAC3, STAMBP, STAT1, STAT3, STIL, STIM1, STN1, STRA6, STRADA, STT3A, STT3B, STUB1, STX16, STXBP1, SUCLA2, SUFU, SUMF1, SUMO1, SUOX, SURF1, SUZ12, SYN1, SYNE1, SYNE2, SYNGAP1, SYNJ1, SYT2, SZT2, TAB2, TAC3, TACR3, TAF1, TAF13, TAF2, TAF6, TALDO1, TANGO2, TAPT1, TAT, TBC1D20, TBC1D24, TBCD, TBCE, TBCK, TBL1XR1, TBL2, TBP, TBR1, TBX1, TBX15, TBX22, TBX3, TBX4, TBX5, TBX6, TBXAS1, TCF12, TCF3, TCF4, TCIRG1, TCOF1, TCTN1, TCTN2, TCTN3, TDP1, TDP2, TECPR2, TECR, TELO2, TENT5A, TERT, TFAP2A, TFAP2B, TG, TGDS, TGFA, TGFB1, TGFB2, TGFB3, TGFBR1, TGFBR2, TGIF1, TH, THOC2, THOC6, THRA, THRB, TIMMDC1, TINF2, TMCO1, TMEM107, TMEM126B, TMEM138, TMEM165, TMEM216, TMEM231, TMEM237, TMEM260, TMEM38B, TMEM43, TMEM67, TMEM70, TMTC3, TNFRSF11A, TNFRSF11B, TNFRSF13B, TNFRSF13C, TNFSF11, TNFSF12, TNFSF15, TNNI2, TNNT1, TNNT3, TNPO3, TNXB, TOE1, TOR1A, TP53, TP53RK, TP63, TPI1, TPM2, TPM3, TPO, TPP1, TPRKB, TRAF6, TRAIP, TRAPPC11, TRAPPC2, TRAPPC9, TREM2, TREX1, TRH, TRHR, TRIM2, TRIM32, TRIM37, TRIO, TRIP11, TRIP13, TRIP4, TRMT10A, TRMT5, TRPS1, TRPV3, TRPV4, TSC1, TSC2, TSEN15, TSEN2, TSEN34, TSEN54, TSHB, TSHR, TSR2, TTC21B, TTC8, TTI2, TTN, TTPA, TUBA1A, TUBA8, TUBB, TUBB2B, TUBB3, TUBB4A, TUBG1, TUBGCP4, TUBGCP6, TUFM, TWIST1, TWIST2, TWNK, TXN2, TXNL4A, TYROBP, UBA1, UBA5, UBB, UBE2A, UBE2T, UBE3A, UBE3B, UBR1, UCHL1, UFD1, UFSP2, UMPS, UNC80, UPB1, UPF3B, UQCC2, UROC1, UROS, USB1, USH1G, USH2A, USP18, USP8, USP9X, VAC14, VAMP1, VAMP7, VANGL1, VARS2, VCP, VDR, VIPAS39, VLDLR, VMA21, VMA22, VPS11, VPS13A, VPS13B, VPS33A, VPS33B, VPS37A, VPS53, VSX1, WAC, WAS, WASHC5, WDPCP, WDR11, WDR19, WDR35, WDR62, WDR72, WDR73, WDR81, WHRN, WIPF1, WNK1, WNT1, WNT10A, WNT10B, WNT3, WNT3A, WNT4, WNT5A, WNT7A, WRAP53, WRN, WT1, WWOX, XPA, XPC, XPR1, XRCC2, XRCC4, XYLT1, XYLT2, YARS2, YME1L1, YWHAE, YY1AP1, ZBTB16, ZBTB18, ZBTB20, ZBTB24, ZBTB42, ZC4H2, ZDHHC15, ZDHHC9, ZEB2, ZFP57, ZFPM2, ZFYVE26, ZIC1, ZIC2, ZIC3, ZMPSTE24, ZMYND11, ZNF141, ZNF148, ZNF335, ZNF423, ZNF469, ZNF592, ZNF81, ZNHIT3, ZSWIM6

Column: NIHMS1667202-supplement-1.xlsx-S28-Unnamed_5
Caption: similar to the mean of its two parents (Fig. 1b,c, Extended Data Fig. 1c, **Supplementary Tables 1**)
Genes (48): ARRB1, ARRB2, BCL2, BOC, BTRC, CCND1, CCND2, CDON, CSNK1A1, CSNK1A1L, CSNK1D, CSNK1E, CSNK1G1, CSNK1G2, CSNK1G3, CUL1, CUL3, DHH, EVC, EVC2, FBXW11, GAS1, GLI2, GLI3, GPR161, GRK2, GRK3, GSK3B, HHIP, IHH, KIF3A, KIF7, LRP2, MEGF8, MGRN1, MOSMO, PRKACA, PRKACB, PRKACG, PTCH1, PTCH2, SHH, SMO, SMURF1, SMURF2, SPOP, SPOPL, SUFU
